Paper: PMC9528698 (part 43 of 51)
Source: Rummagene, which extracts columns of genes from supplementary tables. Genes are given as human symbols even where the study used another organism, and not in the table's order.

Column: NIHMS1835045-supplement-Supp_table_7.xlsx-RBM20_control-Gene
Caption: differentially expressed genes (DEGs) in disease connoted increased stress (for example, NPPB) and apoptosis (**Tables S7**)
Genes (483): ABAT, ABCA8, ABCC4, ABCG2, ACADL, ACSM5, ACSS1, ADGRL3, ADM, ADSS1, AKTIP, ALDH1A2, ALG13, ALMS1, ALYREF, ANKRA2, ANKRD42, ANTXR1, ANTXR2, AP4B1, APPL2, ARGLU1, ARRB1, ARSJ, ASPG, ATAD2, ATG2B, ATOH8, ATOSA, ATP1B4, ATP2C1, ATPSCKMT, ATRNL1, ATXN7L1, BBX, BEX1, BHMT2, BICD1, BLZF1, BMP2K, BRCA1, BRD8, BRSK1, BTBD9, C14orf132, C1orf226, C5AR1, C5orf46, CAPN7, CARMIL1, CASD1, CC2D2A, CCDC82, CCNT2, CD226, CDK9, CDKL3, CDKL5, CEACAM1, CENPC, CEP126, CEP43, CES3, CFAP221, CFAP46, CFAP58, CFAP69, CFAP70, CFLAR, CIP2A, CLHC1, CNST, CNTFR, COBL, COL16A1, COL23A1, COL7A1, COPS7B, COQ4, COX10, CPEB4, CPED1, CPNE8, CRB1, CTNND1, CXCL17, CYSLTR1, DAAM2, DACT3, DDX60, DENND3, DHRS3, DHRS9, DIP2B, DLGAP1, DNAI3, DNAI7, DNAJA2, DNALI1, DNER, DOCK4, DOCK5, DPCD, DYNC1LI1, DYNC2H1, DYNC2I1, DZIP3, ECE1, EDA2R, EDNRA, EEIG1, EFCAB13, EFCAB6, EFCAB7, EFHD2, EFR3A, EIF4EBP2, ELP1, ENKD1, EPHA7, EPHX2, ERAP1, ERCC4, ERI2, ERLEC1, EXOC6, EXOC8, FAM117B, FAM13C, FAM161A, FAM204A, FAM227A, FAM47E-STBD1, FAM81B, FAN1, FAT3, FLACC1, FLNB, FMO5, FMR1, FNDC3B, FRRS1, FUS, GABPB2, GABRB1, GALNT18, GEMIN8, GEN1, GK3, GLT8D2, GOLGA8N, GORASP1, GPCPD1, GPR171, GPR173, GRIA3, GSE1, GTF2IRD1, GTF3C1, HACL1, HBA1, HBA2, HBB, HBP1, HDAC4, HDX, HEG1, HEPH, HLA-DMA, HLTF, HMGN1, HMGN2, HNRNPA3, HSD17B4, HSF2, HTRA1, HVCN1, HYAL4, IDS, IFT122, IFT20, IGSF10, IL5RA, IL7, INAFM2, INTS3, INTU, IPO11, IQUB, JKAMP, KATNIP, KCNAB2, KCNN3, KCNQ4, KDM3A, KIAA0586, KIAA0753, KIAA0825, KIAA1191, KIAA1614, KLHL36, KRABD3, L3MBTL4, LAMA3, LASP1NB, LCA5, LDLRAD4, LENG8, LEPR, LGI4, LHPP, LIG4, LMLN, LMOD1, LPIN1, LRP8, LRRC1, LRRC34, MAFK, MAGI2, MAML2, MAN1B1, MAP2, MAP3K5, MAP3K7CL, MARF1, MBNL3, MCAM, MCM6, MEAF6, MED12L, MED8, METTL4, MGAT3, MICAL2, MID1, MIS18BP1, MISP3, MKLN1, MKNK2, MLEC, MNS1, MOAP1, MORN2, MPP4, MRPS31, MSH4, MTM1, MTMR14, MTURN, MTUS1, MXD4, MYH11, MYL4, MYLK, NAAA, NCBP2AS2, NCBP3, NCKIPSD, NCR3LG1, NDFIP2, NEB, NECAB2, NEDD4L, NEDD9, NEU3, NEURL1B, NFASC, NFE2L1, NFKBIA, NME4, NNAT, NOSTRIN, NPHP4, NPTN, NTRK2, NUP62CL, NXPE3, ODF2L, OGT, OSBPL11, OSBPL1A, OSBPL6, OSER1, OTOA, P2RX1, P2RX6, P2RY12, PABPC4, PABPN1, PAFAH2, PAG1, PAK1, PALM2AKAP2, PAPPA, PAQR3, PARP15, PCDH9, PCNT, PDCD1LG2, PDCD4, PDE3B, PDE8B, PDZD2, PEBP4, PGAP2, PGRMC1, PHF21B, PHF3, PHKA1, PHYHIP, PI16, PIF1, PIGQ, PIK3IP1, PITPNC1, PITRM1, PLAGL2, PLCE1, PM20D2, POLR1E, PPM1E, PPP1R14C, PPP2R2B, PPWD1, PREP, PREPL, PRICKLE2, PRIMPOL, PRKD1, PRKG2, PRUNE2, PSD3, PSMA1, PSME4, PTPN13, PURB, PUS10, PWWP3B, RAB14, RANBP17, RASSF4, RBCK1, REEP1, RFX3, RGS11, RHOBTB1, RHOBTB3, RMDN2, RNF175, RORA, RPGR, RPGRIP1L, RPS6KA6, RSRP1, RTN4, SCGB3A2, SCN3B, SESN3, SETDB2, SF3B1, SH3BGRL2, SH3BP5, SH3GL3, SH3PXD2A, SH3RF3, SHOC1, SIVA1, SLC16A12, SLC1A3, SLC22A17, SLC22A23, SLC22A5, SLC25A21, SLC25A27, SLC25A38, SLC35G1, SLC38A6, SLC44A1, SLC46A3, SLC66A2, SLC6A1, SLC6A6, SLC7A2, SLC7A8, SLITRK4, SLN, SMARCA2, SMC6, SMOC2, SNAP47, SOBP, SOCS2, SOD2, SOX18, SPECC1L, SPINK1, SPINK2, SRCIN1, SRPX, SRRM1, STK33, STK36, STX2, SUCLG2, SYNE2, SYTL2, TAB3, TARBP1, TASOR, TASP1, TBC1D8, TBCC, TCTN1, TDRP, TECTA, TG, THOC5, TLE5, TMEM100, TMEM117, TMEM185A, TMEM268, TMTC1, TOMM34, TOP1, TPP2, TPPP, TRAF1, TTC12, TTC23, TTC7A, TTLL7, TUB, TUBE1, UACA, UBALD2, UBFD1, UBR4, UCHL1, ULK1, ULK4, UNC13D, UNC50, UNC80, UPP1, URB1, USP19, USP6NL, VASH1, VEGFA, VPS13A, VSX1, VTCN1, WASHC2A, WDR3, WDR35, WNT9A, XPO1, XPR1, XRN1, YBX3, YWHAG, ZBTB1, ZC3H12B, ZC3H15, ZDHHC11B, ZMIZ1, ZMYND8, ZNF117, ZNF214, ZNF345, ZNF423, ZNF518A, ZNF528, ZNF536, ZNF578, ZNF667, ZNF737, ZNF827, ZRANB1, ZRANB2, ZXDB

Column: NIHMS1835045-supplement-Supp_table_7.xlsx-TTN_control-Gene
Caption: differentially expressed genes (DEGs) in disease connoted increased stress (for example, NPPB) and apoptosis (**Tables S7**)
Genes (583): ABAT, ABCG2, ABHD17C, ABTB2, ACADL, ACE2, ACKR4, ACSS3, ADGRL3, ADO, AGPAT5, AHCY, AK4, AKTIP, ALAD, ALDH1L1, ALDH6A1, ALDOB, ALPL, AMPH, ANKRA2, ANKRD33B, ANKRD42, ANKRD45, ANTXR2, AP4B1, APBB3, APC, APPL2, ARHGAP24, ARHGAP26, ARHGAP42, ARRDC3, ARSJ, ART4, ASIP, ATAD2, ATG13, ATG2B, ATG4A, ATOH8, ATOSA, ATP10D, ATP2C1, ATPSCKMT, AZIN1, B3GALNT2, B3GALT5, BACH2, BAIAP2, BBOF1, BCL2, BCL2L1, BCL9, BDH2, BEST1, BHMT2, BICD1, BLMH, BMP2K, BPNT1, BRCA1, BRD8, BRSK1, BTBD8, C11orf65, C12orf56, C12orf60, C14orf132, C1QTNF7, C1orf21, C21orf91, C4BPA, C5AR1, C5orf46, C6, C9orf85, CA2, CARMIL1, CASD1, CASP8, CAT, CBFB, CC2D2A, CCDC122, CCDC28A, CCDC93, CCNB1IP1, CCND1, CCNJL, CDC14A, CDK19, CDKL5, CEACAM1, CENPA, CEP120, CEP350, CEP43, CEP44, CEP72, CFAP221, CFAP58, CFAP70, CHD1L, CHIC2, CHKA, CHST10, CHST3, CLEC16A, CLEC4A, CLHC1, CLTCL1, CNTRL, COLQ, COPS7B, COTL1, COX10, CPED1, CRACR2A, CRB1, CRIM1, CXCL17, CYLD, CYP2U1, DAAM2, DDX60, DDX60L, DERL3, DGAT2, DHCR7, DHRS11, DHRS3, DIXDC1, DMTF1, DNAAF5, DNAI3, DOCK5, DPYSL2, DSC1, DUSP11, DUSP15, DYNC1I1, EAF2, ECHDC3, EDA2R, EIF4E3, EIF4EBP2, ELK1, EPB41L4B, EPHA7, ERAP1, ERCC4, ERI2, ERMAP, ERMARD, ERN1, EXOC6, EXT1, FAM161A, FAM169A, FAM186A, FAM204A, FAM221A, FAM47E-STBD1, FAT4, FGD4, FGFR1OP2, FGL2, FKBP5, FLACC1, FLG, FLI1, FMO4, FMO5, FMR1, FNDC3B, FOXO1, FOXO3, FOXP4, FRAT2, FREM2, FRRS1, GABPB2, GABRB1, GDAP1L1, GEMIN8, GEN1, GFOD1, GIN1, GLDN, GLRB, GLRX, GLS, GOLGA7B, GPCPD1, GPR137C, GPR173, GPR63, GPX2, GREB1, GRK3, GSR, GUF1, GXYLT1, HACL1, HBP1, HDAC7, HDDC2, HEG1, HEPH, HLF, HLTF, HMGN1, HMGN2, HPCAL4, HSPA2, HTRA1, HYAL4, IFT54, IGSF10, IKZF2, IL31RA, IL5, IL7, ILDR2, IMPA1, INTS13, INTS2, INTS3, INTU, IPO11, IQUB, IRF6, ITPR2, JAK1, JAK2, JARID2, KATNIP, KCNA4, KCNAB2, KCNJ3, KCNMB2, KCTD1, KHDC1, KIAA0825, KIAA1217, KIF13A, KIFAP3, KLF9, KLHL3, KLHL36, KYAT3, LDLRAD4, LEPR, LGI4, LIAS, LIN7A, LMLN, LMO7, LMOD1, LRP1B, LRRC19, LRRCC1, LRTM3, LTBP1, LTN1, MADD, MAEL, MAOA, MAP2, MAP3K3, MAP3K7CL, MAP6, MARF1, MATN2, MBOAT2, MCAM, MCM6, MEAF6, MED12L, MED14, MED30, MFAP3, MID1, MNS1, MPP4, MRPL45, MRPS31, MRTFB, MSH3, MSH4, MSS51, MTFR1, MTM1, MTMR14, MTURN, MTUS1, MYLK, NAA16, NAAA, NBN, NCBP3, NCKIPSD, NCR3LG1, NEB, NEK3, NEK5, NEURL1B, NFASC, NFE2L1, NHLRC3, NMNAT3, NPR3, NSDHL, NSUN2, NUAK1, NUP50, NUP62CL, NXPE3, ODC1, OGDHL, OGT, OIP5, OSBPL11, OSBPL1A, OSBPL6, OSER1, OSGIN2, P2RY12, P2RY14, PACSIN1, PAFAH2, PALM2AKAP2, PANK1, PAPLN, PAQR3, PARP8, PARVA, PCDH9, PCSK5, PDCD4, PDE3B, PDE7A, PDLIM1, PDZD2, PEX1, PGAP2, PHF21B, PHKA2, PHLDA1, PHYHD1, PIK3IP1, PIK3R1, PIP4P2, PKD2, PLA2G5, PLAAT1, PLAGL2, PLCE1, PLCZ1, PNMT, POLR1E, PPARA, PPM1B, PPM1L, PPP1CB, PPP2CB, PPP2R2B, PREP, PREX2, PRICKLE1, PRICKLE2, PRKD1, PROS1, PSTK, PTCH1, PTH1R, PTK2B, PTPN11, PTPN14, PTPN3, PTPRM, PUS10, PWWP3B, RAB11FIP1, RAB11FIP2, RANBP17, RAPGEF3, RASAL2, RASL11B, RASSF4, RASSF9, RBKS, RBL2, RBPMS, RELL1, RERGL, RHBDL2, RHOBTB1, RIDA, RIMOC1, RMDN2, RMND5A, RNF141, RNF146, RNF217, RORA, RPGR, RPS6KA2, RRAS2, RYBP, SAMHD1, SCARB2, SCGB3A2, SCN11A, SDR42E1, SDSL, SEC61A2, SEL1L, SEPTIN4, SESN1, SETBP1, SETDB2, SFRP5, SGCE, SGTB, SH3RF3, SHC3, SHC4, SHOC1, SHQ1, SHROOM3, SIRPA, SLAIN2, SLC13A4, SLC16A12, SLC16A6, SLC16A9, SLC1A3, SLC22A23, SLC24A5, SLC25A27, SLC25A29, SLC25A30, SLC35G1, SLC38A6, SLC43A2, SLC46A3, SLC48A1, SLC4A7, SLC66A2, SLC6A6, SLC7A8, SLC9B1, SLU7, SLX4IP, SMAD6, SMAD9, SMC6, SMOC2, SNCA, SNTA1, SOBP, SOD2, SORT1, SOS2, SPAG17, SPATA6L, SPDYA, SPEF2, SPINK1, SPINK9, SPMIP6, SPRED1, SPRED2, SPSB1, SRCIN1, SRGAP3, SRRD, STARD4, STAT4, STKLD1, STRADB, STX19, SULT1C4, SYN3, SYNE2, SYNE3, SYTL2, TAB3, TACR1, TBC1D1, TBC1D8, TBPL1, TDRD9, TDRKH, TECTA, TENT2, TFB2M, TFDP2, TINAG, TMEM185A, TMEM266, TMEM268, TMEM71, TMTC1, TPM3, TPP2, TPST1, TPST2, TRAF1, TRAK2, TRIM23, TRMT5, TRNP1, TRPC1, TRUB1, TSSK3, TTC21A, TTLL7, TUB, TUBE1, TUFT1, TXLNB, UACA, UBA5, UBALD2, UBR4, UCHL1, UCP1, ULK1, UNC5D, UNC80, UPP1, URB1, USP38, USP53, USP6NL, UST, UTP15, VCL, VPS41, VWA5B1, WASHC2A, WASL, WDCP, WDPCP, XPC, XPO1, XPR1, YPEL1, YWHAG, ZBTB1, ZDHHC14, ZDHHC21, ZMAT1, ZMIZ1, ZNF106, ZNF117, ZNF142, ZNF189, ZNF350, ZNF423, ZNF441, ZNF442, ZNF471, ZNF483, ZNF518A, ZNF528, ZNF578, ZNF597, ZNF678, ZNF701, ZNF727, ZNF736, ZNF827, ZNF844, ZNF85, ZRANB1, ZSCAN20, ZSCAN29, ZSCAN30, ZYG11B

Column: NIHMS1835045-supplement-Supp_table_44_23.xlsx-LMNA_control-Gene
Genes (56): ACACB, ADAMTS10, ARRDC2, CCND3, CD163, CELF2, CERS6, CHKA, CHPT1, CLEC4E, CPM, CRISPLD2, CSGALNACT1, DAAM2, DIP2C, DOCK5, ELMO1, FAM117B, FAM216A, FKBP5, FMN1, FOXN3, GALNT2, GFOD1, GLIS3, GRB10, HCLS1, INPP4B, INSR, IRAK3, KCNMA1, LDLRAD4, LHFPL6, MAN1A1, MERTK, MRC1, MS4A4E, NHSL1, OGFRL1, PDE7B, PDK4, PKP2, PSME4, PSTPIP2, RANBP17, RCAN1, SLC1A3, SLC40A1, SORT1, SRGAP1, SUPT3H, TBC1D16, TBXAS1, TXNIP, ZBTB16, ZDHHC14

Column: NIHMS1835045-supplement-Supp_table_44_23.xlsx-PKP2_control-Gene
Genes (71): ACVR2B, ADGRG6, ARRDC2, CCL4, CCND3, CD163, CEBPD, CELF2, CHKA, CHPT1, CLEC4E, COL19A1, CPM, CRISPLD2, CSGALNACT1, DAAM2, DDIT4, DUSP1, ELL2, ELMO1, FAM117B, FGD2, FGL2, FKBP5, FMN1, FOS, GADD45B, GALNT2, GFOD1, GLIS3, GLUL, HACL1, HCLS1, IGSF21, INSR, IRAK3, KCNIP1, KCNMA1, LDLRAD4, LHFPL6, LONRF1, MAN1A1, MPPED2, MRC1, NHSL1, PDE3B, PDK4, PKP2, PLEKHG1, PRKCH, PSTPIP2, PTEN, PTPRG, RANBP17, RARA, RIN3, SLC1A3, SRGAP1, SRGAP2, SRGAP2B, SRGAP2C, TBC1D16, TBXAS1, TIMP3, TNFRSF21, TSC22D3, ZBTB16, ZC3H12D, ZFAND5, ZNF211, ZNF718

Column: NIHMS1835045-supplement-Supp_table_44_23.xlsx-PVneg_control-Gene
Genes (29): C12orf76, CCND3, CENPE, CHKA, CPM, CRISPLD2, CSGALNACT1, DOCK5, ELMO1, FAM117B, FKBP5, FRRS1, GALNT2, GLDN, IGSF21, INSR, LDLRAD4, MAN1A1, MERTK, PDK4, PKP2, PRKCH, PSME4, SLC1A3, SRGAP1, ST6GALNAC3, TBC1D16, TBXAS1, ZBTB16

Column: NIHMS1835045-supplement-Supp_table_44_23.xlsx-RBM20_control-Gene
Genes (31): ACACB, ADAMTS10, ALOX15B, CCND3, CD163, CELF2, CLEC4E, CPM, CSGALNACT1, DGKA, FAM117B, FKBP5, FMN1, GFOD1, INSR, KCNMA1, MAN1A1, MPPED2, MRC1, MS4A4E, NHSL1, PDE7B, PDK4, PLXDC2, SLC11A1, SLC1A3, ST6GALNAC3, TBXAS1, TMTC4, TXNIP, ZBTB16

Column: NIHMS1835045-supplement-Supp_table_44_23.xlsx-TTN_control-Gene
Genes (33): ABTB3, ACACB, AHDC1, ALDH1A1, ANTXR1, ARL17B, CCND3, CENPE, CPM, CRISPLD2, CSGALNACT1, ELMO1, FKBP5, FMN1, GARNL3, GRB10, HCLS1, IGSF21, INSR, MAN1A1, MS4A4E, NHSL1, PDK4, PTPRG, RANBP17, SLC1A3, SRGAP1, ST6GALNAC3, TBC1D16, TBXAS1, TSHR, WASHC2A, ZBTB16

Column: NIHMS1835045-supplement-Supp_table_45_20.xlsx-control_LMNA-Gene
Genes (38): ABCG1, ADGRE2, CACNA1C, CCL2, CCL8, CD38, CEMIP2, CR1, CREM, CTSC, CTSL, CXCL10, DAG1, EPB41L3, FAM20A, FGF13, FHL2, GRXCR2, HIVEP1, HIVEP3, HSPB1, IL4R, KIFC3, KITLG, LGMN, NEURL2, PLTP, PTPRE, RAD54L2, RNF150, RYR2, S100A4, SLC2A3, STAT4, TGFBI, TMEM163, USP9Y, WARS1

Column: NIHMS1835045-supplement-Supp_table_45_20.xlsx-control_PKP2-Gene
Genes (18): ADGRE2, CCL2, CCL8, CMIP, CR1, CTSC, CXCL10, EPB41L3, FAM20A, GRXCR2, KIFC3, LILRB4, LMTK2, MYL2, PLTP, PTPRE, RYR2, SLC2A3

Column: NIHMS1835045-supplement-Supp_table_45_20.xlsx-control_RBM20-Gene
Genes (11): CCL2, CXCL10, GRXCR2, HIVEP1, HSPB1, IFI27, JUNB, PPARD, RBM20, SLC2A3, STAT4

Column: NIHMS1835045-supplement-Supp_table_45_20.xlsx-control_TTN-Gene
Genes (22): ADGRE2, CCL2, CEMIP2, CR1, CXCL10, DOCK10, EPB41L3, FAM20A, FTH1, GCNT2, GRXCR2, HIF1A, HIVEP1, HSPB7, IFI27, JUNB, MSR1, NAMPT, RBM20, SLC2A3, STAT4, WARS1

Column: NIHMS1835045-supplement-Supp_table_44_17.xlsx-control_LMNA-Gene
Genes (129): ACTB, ACTG1, ACVR1B, ADGRE2, ADH1B, ANK2, ANTXR2, APOD, BATF, BHLHE40, C4BPB, CALR, CCL2, CCL8, CD14, CD180, CD209, CD44, CEMIP2, CFAP161, CFD, CFL1, CHST15, CLEC7A, CLIC1, CORO1A, CTSA, CTSB, CTSL, CYBA, DCN, DPP6, DUSP1, EMP3, ENO1, ENTPD1, EPAS1, EPB41L3, EXT1, FAM20A, FAM25C, FANCA, FCER1G, FCGBP, FCGR3A, FPR1, FTH1, FTL, GALM, GK, GLIPR2, GPR84, H2AZ1, HIF1A, HIVEP3, HPGDS, HSP90B1, HSPA5, IER3, IFITM2, IFITM3, IL4I1, INSYN2A, JUNB, KIFC3, LGMN, LILRA6, LILRB1, LILRB2, LILRB3, LIMK2, LONRF3, LPAR6, LRP4, LRRC4C, LSAMP, LST1, LYVE1, MARCO, MCC, MILR1, MKRN3, NBPF3, NCKAP5, NEURL2, NHS, OSTC, PAFAH1B3, PIM1, PLA2G2A, PLAU, PLTP, PPIB, PRKCA, PSTPIP1, PTMA, RAB11A, RAB26, RABGGTA, RFX2, RNF150, RPL28, S100A11, S100A4, S100A6, S100A8, S100A9, SDF2L1, SERPINB1, SLC16A10, SLC1A1, SLC2A3, SMO, SOCS3, TGFBI, THBS1, TIMP1, TMEM117, TMEM26, TMSB4X, TPMT, TRPV4, TYMP, UNC5C, VCAN, VIM, VPS9D1, ZFP36, ZFP36L1

Column: NIHMS1835045-supplement-Supp_table_44_17.xlsx-control_PKP2-Gene
Genes (138): ABCG1, ABLIM3, ACTB, ADA, ADGRE2, ADIRF, ANKRD13D, ARMC2, ATF5, BCL3, BCL6, C9, CBFA2T3, CCL2, CD14, CD200R1, CD209, CD44, CDCP1, CEACAM1, CEMIP2, CHST15, CLEC10A, CLEC7A, CMIP, CORO1A, CR1, CTSA, CTSB, CTSC, CTSK, CTSL, CYTH4, DAB2, DCHS1, DEF6, DRC10, EEPD1, ENG, ENPP2, ENTPD1, EPAS1, EPB41L3, EXT1, FAM20A, FCGBP, FCGR3A, FPR1, FSIP1, FTH1, GK, GLIPR2, GPRC5C, GPRIN3, GRIP1, HBEGF, HIF1A, HIVEP1, HIVEP3, HSP90B1, HSPA5, IER3, IGSF6, IL21R, IL4I1, IL7, IRF2BPL, JAK3, KIFC3, LDHA, LGMN, LILRB1, LILRB2, LILRB3, LMTK1, LPAR6, LRP1, MARCO, MB21D2, MBOAT7, ME1, METRNL, MILR1, MKNK1, MSR1, MYO1G, NAIP, NEURL1, NEURL2, NRP1, NRP2, PDIA4, PIM1, PLA2G2A, PLAU, PLAUR, PLEKHG6, PLSCR1, PLTP, PNP, PPARD, PRKAR1A, PRKCA, PSTPIP1, PTPN2, RASGRP3, RELT, RFX2, RNF150, RPL27A, RRP12, RUBCNL, S100A6, S100A8, S100A9, SDF2L1, SEPTIN6, SERPINB1, SH2B2, SH3RF3, SLC16A10, SLC2A3, SLC35D4, SNX18, SOCS3, SPP1, SPTBN5, SRGAP3, ST8SIA4, TBC1D2, TCOF1, TGFBI, THBS1, TMC6, TYMP, VAV1, VCAN, ZFP36L1

Column: NIHMS1835045-supplement-Supp_table_44_17.xlsx-control_PVneg-Gene
Genes (39): ACTB, ADGRE2, CCL2, CCR1, CD14, CD180, CLIC1, CORO1A, CR1, CTPS1, CTSA, FCGBP, GK, GLIPR2, HIF1A, HSP90B1, HSPA5, IER3, JAK3, KIFC3, KREMEN1, NAMPT, NEURL2, PLA2G2A, PLAU, PLTP, RHOU, S100A8, S100A9, SLC11A1, SLC12A9, SLC2A3, SPP1, THBS1, TIMP1, TYMP, VCAN, VPS9D1, ZFP36

Column: NIHMS1835045-supplement-Supp_table_44_17.xlsx-control_RBM20-Gene
Genes (17): ABLIM3, ACTB, ANK2, APOD, CCL2, CLEC7A, COMTD1, EMC4, FCGBP, ISOC2, MYL3, NRP1, PLA2G2A, RNF150, S100A4, S100A9, STK32B

Column: NIHMS1835045-supplement-Supp_table_44_17.xlsx-control_TTN-Gene
Genes (130): ABCG1, ABLIM3, ACTB, ACTG1, ADGRE2, ANKRD13D, APOD, ARL4C, C1R, C7, CCL2, CD14, CD209, CD300A, CD44, CHST15, CLEC10A, CLEC7A, CLIC1, CORO1A, CR1, CREM, CTSB, CTSL, DUSP1, EIF4G3, ENO1, ENTPD1, EPB41L3, FAM20A, FCER1G, FCGBP, FCGR3A, FKBP2, FPR1, FSIP1, FTH1, FTL, GALM, GK, GK3, GLIPR2, GRIK1, HBEGF, HIF1A, HIVEP1, HIVEP3, HPGDS, HSP90B1, HSPA5, IER3, IFITM2, IFITM3, IGSF6, JAK3, JUNB, KIFC3, KNL1, LDHA, LILRA5, LMNA, LRP1, LST1, MARCO, MGP, MILR1, MKRN3, MNS1, MPP1, NAMPT, NCKAP5, NEDD9, NEURL2, NR4A1, OSM, P4HB, PCNX1, PDIA4, PFN1, PIM1, PLA2G2A, PLAU, PLAUR, PLSCR1, PLTP, PNP, PPA1, PPIB, PRKCA, PTMA, PTPN2, PTPRJ, RASGRP3, RCC1, RGS1, RGS2, RHOU, RPL13A, S100A4, S100A6, S100A8, S100A9, SAMSN1, SDF2L1, SENP1, SGSH, SH3BGRL3, SH3RF3, SLC16A10, SLC22A16, SLC2A3, SLC49A3, SPDYE2, SPP1, SRGN, ST8SIA4, TFRC, TGFBI, THBS1, THEMIS2, TIAM1, TIMP1, TMSB4X, TNFRSF19, TP53TG5, TYMP, VCAN, VPS9D1, ZFP36, ZSCAN31

Column: NIHMS1835045-supplement-Supp_table_56.xlsx-LMNA_control-Gene
Genes (74): ADCK2, ADGRG7, ADRA1B, AJAP1, ALK, ANLN, CENPE, CHST3, CHST9, CNTN4, COLEC12, DGKB, EZR, FAM107B, FAM135B, FOS, FOSB, FRAS1, GALR1, GPM6A, GRIA1, GRIN2B, HIVEP3, HS3ST2, HS3ST4, HS3ST5, HS6ST3, HTRA1, IL1RAPL2, INPP5F, ITGA10, KCNMA1, KCNQ5, KCTD1, KIF13B, KIF26B, LAMA3, LGR5, MAML3, MAP2, MDGA2, MEGF6, MMP17, MMRN1, MYO16, NFATC2, NPNT, NPPA, NPPB, NRCAM, OSBPL6, P3H2, PKHD1L1, PTPRJ, RHOB, RPGR, SH3RF3, SIPA1L1, SLC22A23, SLC2A9, SLC41A2, SLC5A7, SMAP2, SNCAIP, STK17B, SUSD4, SYNPR, TIMP4, TMEM50B, TOX2, TSPAN5, WDR48, XYLT1, ZNF536

Column: NIHMS1835045-supplement-Supp_table_56.xlsx-PKP2_control-Gene
Genes (56): AJAP1, ALK, AMOTL1, ANK2, APOLD1, C3orf70, CABLES1, CCL3, CCL4, CCN2, CD163, CHST3, CPM, EGR1, EZR, FAM135B, GALR1, GINS3, GRIA1, HBB, HS3ST2, HS3ST4, HS6ST3, IL1RAPL2, INPP5F, ITGA10, KCNMA1, KCNQ5, KIAA1217, KIF13B, LAMA3, LRRC1, MAP2, MARCHF1, MCM4, MMP17, MYO1E, NFATC2, NRXN2, P3H2, PDZRN4, PHF21B, PHYHIPL, PTPRJ, RHOB, RIMS3, ROR1, SAXO5, SEMA3E, SLC2A9, SLC35F1, SLC41A2, STK32B, TBPL1, XYLT1, ZNF536

Column: NIHMS1835045-supplement-Supp_table_56.xlsx-PVneg_control-Gene
Genes (8): CCN2, CSMD1, IGFBP3, KCNMA1, NPPB, POSTN, SNCAIP, XYLT1

Column: NIHMS1835045-supplement-Supp_table_56.xlsx-RBM20_control-Gene
Genes (14): CFAP61, GALR1, GOLGA7B, HBB, HS3ST4, MAPK4, NPPB, NPR1, P3H2, PDZRN4, PNMT, PRPH2, SESN3, XYLT1

Column: NIHMS1835045-supplement-Supp_table_56.xlsx-TTN_control-Gene
Genes (66): ACSF2, ACTA1, ACTC1, AJAP1, ALK, ANLN, C3orf70, CCN2, CERS6, CHST3, CHST9, CTDSPL, DGKG, DOCK9, ELN, EZR, FAM135B, GABRB1, GALR1, GRIA1, HBB, HS3ST2, HS3ST4, HS6ST3, KCNMA1, KCNQ5, KCTD1, KIAA1217, KIF13B, LAMA3, LRRC1, MAML3, MAP2, MB, MERTK, MGAM, MYL2, MYO1E, NCAM1, NFATC2, NPNT, NPPA, NPPB, OSBPL6, PDK4, PDZD2, PHYHD1, PTPRJ, RPGR, SH3RF3, SIPA1L1, SLC2A9, SLC41A2, SLC5A7, SORT1, STK32B, TCP11L2, TFDP2, TMEM50B, TNNI3, TPM1, UCK1, XPR1, XYLT1, ZBTB16, ZDHHC11

Column: NIHMS1835045-supplement-Supp_table_44_22.xlsx-control_LMNA-Gene
Genes (165): ABLIM3, ACOT13, ACP3, ACTG1, ADAM28, ADGRE2, ANXA2, APOD, ARMC2, ARMC9, ATF5, BASP1, BATF, BCL3, BCL6, BHLHE40, C14orf119, C1RL, C4BPB, C7, CC2D2B, CCDC170, CCDC200, CCL18, CCL2, CCR1, CD209, CD37, CD38, CD44, CD55, CEACAM1, CENPF, CLEC4G, CLEC7A, CLTA, CNEP1R1, CRHBP, CSF3R, CTSA, CTSB, CTSL, CTSZ, DPF3, DRC10, EEIG2, EIF4G3, EMC10, ENPP2, ENTPD1, EPAS1, EPB41L3, EXT1, FCGBP, FCGR3A, FLOT1, FPR1, FPR3, FSIP1, GK, GLCE, GRIK1, HAVCR2, HEG1, HHIPL1, HIF1A, HIVEP1, HIVEP3, HK3, ICAM1, IGSF6, IKZF3, IL4I1, IL7, INSYN2A, KIFC3, KL, LILRA5, LILRA6, LILRB2, LILRB4, LPAR6, LRP1, LRRC4C, LST1, LY96, MAP3K1, MARCHF1, MARCO, MCC, MGST1, MILR1, MKRN3, MNDA, MRPS6, MXD1, NABP1, NAIP, NCKAP5, NEURL2, NFKBIZ, NRP2, NUAK2, ODAD2, PAQR3, PCED1B, PGCKA1, PHEX, PIM1, PKD2L2, PLA2G2A, PLAU, PLEKHG6, PLET1, PLSCR1, PLTP, PNP, PRKAR1A, PRKCQ, PROS1, PRR11, PTPN2, PTPN22, PTPRE, RAB11A, RAB32, RASSF2, RELB, RGMA, RNF150, RNLS, S100A4, S100A6, S100A8, S100A9, SELENOI, SERPINB1, SIGLEC9, SLC16A1, SLC16A10, SLC2A3, SLC38A7, SMPDL3A, SOCS3, SPDYE5, SPRED1, SREBF1, ST18, ST8SIA4, STING1, TBC1D2, TGFBI, TIMP1, TLE3, TMC6, TMC8, TMEM106A, TMEM26, TMSB4X, TPM4, TPP1, TRPV4, TYMP, VMP1, YES1

Column: NIHMS1835045-supplement-Supp_table_44_22.xlsx-control_PKP2-Gene
Genes (282): ABHD12, ABLIM3, ACP3, ADA2, ADAM28, ADAM9, ADGRE2, ANKRD13D, AP1S2, APIP, APLP2, ARAP2, ARHGAP4, ARHGAP5, ARID5B, ARMC2, ARMC9, ATF5, ATP2B1, B3GNT2, BASP1, BATF, BCL3, BCL6, BIRC7, BLNK, BMP2K, BRCA2, C1RL, C4BPB, C6orf62, C9, C9orf72, CACNA2D3, CBFA2T3, CC2D2A, CCDC170, CCDC200, CCDC82, CCL18, CCL2, CCR1, CD14, CD200R1, CD209, CD37, CD38, CD44, CD55, CD93, CEACAM21, CEMIP2, CEP170, CHIT1, CHST15, CIITA, CLEC4G, CLEC7A, CLTC, CMIP, CNN2, COLEC12, CR1, CRHBP, CTSA, CTSB, CTSC, CTSL, CYP1B1, DAB2, DCHS1, DMXL2, DOCK10, DRC10, DTNB, EEPD1, EHD1, EHD4, EIF4G3, ENG, ENPP2, ENTPD1, EPAS1, EPB41L3, EPN1, EXT1, FAM107B, FAM20A, FBN2, FCER2, FCGBP, FCGR1A, FCGR3A, FGD6, FHAD1, FLOT1, FOSL1, FOSL2, FPR1, FPR3, FSIP1, FYB1, GASK1B, GIMAP4, GIMAP7, GK, GK3, GLCE, GLIPR2, GLS, GNA15, GNG2, GPNMB, GPRC5B, H1-2, H1-3, H1-4, H4C3, HAVCR2, HCK, HEG1, HIF1A, HIVEP1, HIVEP3, HLA-DMB, HLA-DQA1, HMOX1, HNMT, HPGDS, HPS3, ICAM1, IER3, IFNAR1, IGSF6, IL4I1, IL4R, IL6R, IL7, IQCK, JAK3, KIFC3, KITLG, KL, LACC1, LAP3, LAT2, LFNG, LGI2, LGMN, LILRA6, LILRB1, LILRB2, LILRB4, LONRF3, LPAR6, LRP1, LRRC4C, LST1, LY96, MAP3K1, MARCO, MBP, MCC, MCUB, ME1, MGAT4A, MGME1, MILR1, MKNK1, MNDA, MPP1, MRPS6, MSR1, MT-ND6, MYO1G, NABP1, NAGK, NAIP, NCF2, NCKAP5, NEURL2, NFKB2, NIBAN1, NLN, NPL, NRP1, NRP2, OLFML2B, OSBP2, OSBPL11, OVOL2, PAQR3, PCED1B, PCNX1, PIK3C2B, PIM1, PKD2L2, PLAU, PLEKHG6, PLEKHM1, PLSCR1, PLTP, PLXDC1, PNKP, PPARD, PRKAR1A, PROS1, PRR11, PTAFR, PTGIR, PTPN2, PTPRE, PTRH2, PYGL, RAB32, RAB42, RAP2B, RCBTB2, RELB, RELT, RGS18, RHOU, RILPL1, RNF150, RUBCNL, RUNX1, S100A8, S100A9, SASH1, SDC3, SEC22B, SERPINB1, SH3RF3, SHOC1, SIGLEC7, SIGLEC9, SLC16A10, SLC16A7, SLC2A3, SLC38A7, SLC9A9, SLFN5, SMIM35, SMPDL3A, SNX6, SOCS3, SPRED1, SREBF1, SRGAP3, ST18, ST8SIA4, TACC3, TBC1D2, TBC1D9, TBL1X, TGFBI, THBS1, TIAM1, TLE3, TMC6, TMC8, TMEM106A, TMEM117, TMEM163, TMEM26, TNFAIP8, TNFSF10, TPM4, TPMT, TPP1, TPRG1, TRIM21, TRIM25, TRPS1, TRPV4, TYMP, VMP1, WDFY3, WIPF1, WIPI1, ZEB2, ZFP36L1

Column: NIHMS1835045-supplement-Supp_table_44_22.xlsx-control_PVneg-Gene
Genes (83): ABLIM3, ADGRE2, ANXA2, ATF5, BASP1, BATF, BCL3, BHLHE40, BIRC7, C4BPB, CCL2, CCR1, CD38, CD55, CEBPB, CHST15, CLEC7A, COTL1, CTSA, CTSL, EHD1, EHD4, EMC10, ENTPD1, ERI1, ESRRA, ETV5, EXT1, FCER1G, FCGBP, FCGR3A, FGF12, FHL2, FPR1, FPR3, FSIP1, G0S2, GRIK1, H4C3, IDH2, IER3, IGSF6, IL4I1, JUNB, LRRC4C, LST1, LTBR, MARCO, MPP3, MYH6, NEURL2, P2RY6, PABPC1, PLAU, PLEKHG6, PLET1, PRR11, PTRH2, RAB11A, RAB32, RAB39A, RASSF2, RIOK2, RUBCNL, RYR2, S100A8, S100A9, SERP1, SERPINB1, SH3RF3, SIGLEC9, SLC11A1, SLC38A7, SOCS3, SPDYE2, ST18, SUN2, SV2B, TBC1D2, TGFBI, THBS1, TMSB4X, VSIG4

Column: NIHMS1835045-supplement-Supp_table_44_22.xlsx-control_RBM20-Gene
Genes (19): BASP1, C4BPB, CCL2, CCR1, CD38, CLEC7A, CR1, CUX2, FCGBP, FCGR3A, IER3, IGSF6, LILRB1, LST1, PCED1B, RAP2B, ROR1, TPP1, YES1

Column: NIHMS1835045-supplement-Supp_table_44_22.xlsx-control_TTN-Gene
Genes (129): ABCG1, ABLIM3, ACTG1, ARAP2, ARL4C, ATF5, BASP1, BATF, BCL3, BHLHE40, BIRC7, C4BPB, C5AR1, C7, CACNA2D3, CCDC200, CCL18, CCR1, CD14, CD209, CD37, CD38, CD55, CEACAM1, CHST15, CLEC4G, CLEC7A, CLSTN3, CLTA, COTL1, CR1, CR1L, CTSA, CTSB, CTSC, CTSL, CUX2, DMXL2, EHD1, EIF4G3, EMC10, ENTPD1, EXT1, FCER1G, FCGBP, FCGR3A, FPR1, FPR3, FSIP1, FTH1, GALM, GLIPR2, GPD2, GRIK1, HAVCR2, HIF1A, HIVEP1, HIVEP3, HK3, IKBKE, JAK3, KIFC3, LILRA6, LRP1, LST1, M6PR, MARCO, MKRN3, MNDA, MPP1, MYO1G, NAGK, NCF4, NLRC5, PAQR3, PCED1B, PCNX1, PHEX, PIK3R6, PLAU, PLSCR1, PLXNC1, PRKCA, PRR11, PSAP, PTGIR, PTPRE, RAB20, RASSF2, RGMA, RHOU, RNF145, RUBCNL, S100A4, S100A8, S100A9, SAMSN1, SCIMP, SDC3, SH3RF3, SIGLEC7, SIGLEC9, SLC23A2, SLC2A3, SLC38A7, SMPDL3A, SPDYE2, SREBF1, ST18, ST8SIA4, TBC1D2, TCIRG1, TGFBI, THBS1, TMC6, TMC8, TMEM117, TMEM26, TPP1, TPRG1, TRPS1, TRPV4, TYMP, VMP1, VPS26A, WIPI1, WSB1, ZDHHC20, ZNF804A

Column: NIHMS1835045-supplement-Supp_table_21_2.xlsx-LMNA_control-Gene
Genes (182): ABCG5, ACSM1, ACSM3, ADCY2, ADGRG7, ADGRV1, ADHFE1, ADRA1B, AFF2, AFF3, AGMO, AKT3, ALDH7A1, ANKRD29, APBB2, ARHGAP10, ARHGEF28, ARL15, ASAP1, ATOSA, ATP10D, BCL7A, BMP4, BNIP3L, BTBD8, CARMIL1, CASP6, CBLN1, CCDC68, CCND3, CCSAP, CHST7, CNBD1, COL6A6, CORIN, CP, CRACD, CRELD1, CRISPLD1, CTTNBP2, DCDC2C, DMKN, DNAJC19, DNER, DOCK5, DOCK9, DYNC1I1, EFCAB13, EFHD1, ENOX2, EZH1, FAM117B, FAM9B, FBXO42, FGD4, FKBP5, FMNL2, FNIP2, FOXO1, FOXO3, FXYD1, GATA6, GNB5, GPBAR1, HBB, HEMK2, HEY1, HLF, HPS3, HS6ST2, HSD17B11, HTR2A, HTR4, ICA1L, IGFBP2, IL16, IQGAP2, IQUB, IRAK3, ITGA1, ITGA2, JCAD, KALRN, KBTBD12, KCNJ13, KCNK12, KCNQ3, KCTD1, KIF13B, KIF24, KIF5C, KIRREL3, LAMA3, LAMB1, LIN7A, LRRN3, LRRTM4, MAMDC2, MAP1LC3C, MAP2, MASP1, MASP2, MED13L, MEGF6, MEOX2, MFAP5, MGAM, MOB3B, MTUS1, MXI1, MYEF2, N4BP2L1, NAA11, NAP1L1, NEIL1, NOXA1, NPAS3, NPPB, NRXN3, OGFRL1, PDE8B, PDK3, PDZRN4, PIK3IP1, PLEKHH2, PLXNA2, PPM1B, PRIMA1, PRIMPOL, PRPS1, PRR16, PRRG4, PRTG, PTPN13, PTPN7, PWWP3B, RASSF4, REPS1, RGS7BP, RHOBTB3, RMND5A, RNF115, RYR3, SALL3, SESN3, SETDB2, SEZ6L, SHROOM3, SLC18B1, SLC22A15, SLC25A45, SLC44A1, SLC44A5, SLC9A7, SORBS1, SORT1, SPINK13, SPRED2, STK17B, SUB1, THSD4, TIPARP, TMEM132C, TMEM240, TRIO, TSC22D3, TXNIP, U2AF1, UACA, USP53, USP54, VXN, WASF3, WNK3, XG, ZBTB16, ZFAND5, ZMAT1, ZNF154, ZNF438, ZNF571, ZNF844

Column: NIHMS1835045-supplement-Supp_table_21_2.xlsx-PKP2_control-Gene
Genes (185): AASS, ABCA6, ACADL, ACSM1, ACSM3, ADAMTS5, ADGRV1, ADHFE1, ADRA1B, AFF2, AFF3, AKT3, ALDH6A1, ANGPT1, AOX1, AQP11, ARHGAP10, ARHGEF26, ARL15, ARL17B, ARSK, ASTN1, ATOSA, ATP10D, ATRNL1, BMP4, BNIP3L, BRINP3, BTBD8, CARMIL1, CCL4, CCN5, CCND3, CD274, CFAP299, CFAP54, CFH, CHST7, CORIN, CP, CPAMD8, CRACD, CRADD, CRELD1, CRISPLD1, CYP2U1, CYP4B1, CYP4Z1, DCST1, DEPP1, DNER, DOCK5, ECT2L, ENOX2, EPHA7, FAM117B, FAM162B, FAM180A, FAXDC2, FGD4, FKBP5, FOXO3, FXYD1, GALNT15, GATA6, GLIS1, GLUL, GP6, GPM6B, GREB1, GRIK3, HBA2, HBB, HEMK2, HLF, HMGCLL1, HS6ST2, HSD17B11, HTR2A, HTR2C, ICA1L, IGFBP2, IL16, IRAK3, ITGA1, ITGA2, ITGB3BP, ITGB8, KALRN, KCND2, KCNJ13, KCNK12, KCNMA1, KCNQ3, KITLG, KLHL33, LAMA3, LEKR1, LIN7A, LRRC37A2, LRRN3, LRRTM4, LRTM1, MAMDC2, MAP2, MAP2K6, MASP1, MBOAT1, MEOX2, MGAM, MISP3, MOB3B, MTSS1, MTURN, MUSK, MXD3, MXI1, MYOC, NAA11, NKAIN2, NPAS3, NPIPB12, NPPB, OGFRL1, OSGEPL1, PCDH11Y, PDK4, PDZRN4, PEX5L, PIK3IP1, PIK3R1, PNPLA7, PPIL6, PPM1B, PPP2R2B, PREX2, PRPS1, PRR16, PTPN13, RAI2, RAMP2, RAPGEF4, RASSF4, RFTN2, RGPD3, RGS7BP, RIMS2, SAMHD1, SESN3, SHROOM3, SLC10A6, SLC12A2, SLC25A18, SLC31A2, SLC35E3, SLC44A1, SLC44A5, SLC9A7, SMAD9, SORT1, SPINK13, STK17B, STXBP6, SUOX, TESPA1, TIPARP, TLDC2, TMEM123, TMEM132C, TMEM71, TMPRSS11A, TMPRSS11D, TSC22D3, TTC23L, TXNIP, UNC79, USP53, VCF2, WASF3, WNT5A, XG, ZBTB16, ZFAND5, ZNF33B, ZNF862

Column: NIHMS1835045-supplement-Supp_table_21_2.xlsx-PVneg_control-Gene
Genes (39): BMP5, CCDC68, CCND3, CRISPLD1, CSMD1, CXCL10, DCDC2C, ENOX2, FAM9B, FBXO42, FGD4, FKBP5, GOLGA6L9, HBB, INO80D, KCNK12, KCNQ3, KIRREL3, LAMB1, LRRTM4, NPPB, PLAT, PTPN9, RAPGEF5, RETREG3, RNF115, RTL3, SLC26A3, SLC27A6, SP2, SPINK13, SPRED2, STK17B, THSD4, TMEM132C, TOP6BL, USP54, XG, ZBTB16

Column: NIHMS1835045-supplement-Supp_table_21_2.xlsx-TTN_control-Gene
Genes (241): AASS, ABCA6, ABLIM3, ACSM1, ACSM3, ACTA1, ADAMTS5, ADGRD1, ADHFE1, ADRA1B, AFF3, AGMO, AKT3, ALDH3A2, ALDH6A1, ALDH7A1, ANGPT1, ANKRD29, ARHGAP10, ARHGAP25, ARHGDIG, ARHGEF26, ARHGEF28, ARL15, ARL17B, ATOSA, ATP10D, BDH1, BMP4, BNIP3L, BTBD8, CARMIL1, CAT, CBLN1, CCDC102B, CCDC28A, CCDC68, CCND3, CCNG2, CCSAP, CDH2, CEP44, CFAP54, CFH, CFLAR, CHST7, CISD2, CNBD1, CNTN4, CORIN, CP, CPXM2, CRACD, CRADD, CREB3L4, CRELD1, CRISPLD1, CSRNP3, CTDSPL, CXCL13, CYP19A1, CYP2U1, CYP4B1, DCDC2C, DEPP1, DOCK5, DOCK9, EFCAB7, EFHD1, EMILIN3, ENOX2, FAM117B, FAM13A, FAM9B, FAXDC2, FBXO42, FGD4, FKBP5, FMNL2, FMO3, FOXO3, FXYD1, GALNT15, GATA6, GBP2, GHR, GLT8D2, GLYATL2, GOLGA6L9, GPBAR1, GPM6B, GRB10, GREB1, GUCY2C, HBP1, HEY1, HLF, HMGCLL1, HPS3, HS3ST1, HSD17B11, HTR4, ICA1L, IGFBP2, IGFBP3, IGFBP5, IL16, IQGAP2, IRAK3, IRF6, IRS1, IRS2, ITGA1, ITGA10, ITGB8, JCAD, KALRN, KBTBD12, KCNJ13, KCNQ3, KCTD3, KDM3A, KIF24, KIF5C, KIRREL3, KLHL24, LAMA3, LAMB1, LIFR, LIN7A, LIPH, LRRTM4, LYPD1, MAMDC2, MAP2, MASP1, MB, MED13L, MEOX2, MISP3, MLLT3, MME, MOB3B, MTSS1, MTUS1, MUSK, MXI1, MYEF2, MYLK3, N4BP2L1, NAA11, NCKIPSD, NPPB, NRXN3, OGFRL1, PCOLCE2, PCSK6, PDE8B, PDK4, PDP1, PDZRN4, PFDN4, PI16, PIK3CA, PIK3IP1, PIK3R1, PLB1, PLXNA2, PNPLA7, PPM1B, PPP1CB, PPP2R2B, PREX2, PRIMA1, PRPS1, PRR16, PRRG3, PRRG4, PRTG, PTPDC1, PTPN13, RADIL, RAMP2, RARB, RASSF4, REXO5, RFTN2, RGCC, RGS11, RMND5A, RNF115, RPS6KA2, SALL3, SCN7A, SESN3, SEZ6L, SGIP1, SH3RF3, SHROOM3, SLC10A6, SLC1A3, SLC22A15, SLC25A18, SLC25A45, SLC44A1, SLC44A5, SLC46A3, SLC4A8, SMPX, SNAP91, SORBS1, SORCS1, SORT1, SPEF2, SPINK13, STK17B, SYNPO2, TCP11L2, TFDP2, TIPARP, TLL2, TLR5, TMEM123, TMEM132C, TMEM71, TSC22D3, TXNIP, U2AF1, UACA, USP53, USP54, UTRN, VXN, WASF3, WNK3, XG, ZBTB16, ZMAT1, ZNF154, ZNF438, ZPLD1

Column: NIHMS1835045-supplement-Supp_table_51_16.xlsx-PKP2_control-Gene
Genes (5): CCL3, CCL4, CD69, LINGO1, TXNIP

Column: NIHMS1835045-supplement-Supp_table_51_16.xlsx-PVneg_control-Gene
Genes (7): GBP1, IFI44L, KDELR1, NPPA, NPPB, STAT1, XAF1

Column: NIHMS1835045-supplement-Supp_table_27_4.xlsx-LMNA_control-Gene
Genes (58): ABCA5, ALPK1, ANK3, ARHGAP10, ARHGAP32, ATOH8, ATP10D, BICC1, CALCRL, CEBPD, CHST8, CHSY3, CNR1, COL25A1, CSAD, CYP26B1, CYP7B1, EGFR, EPC2, EVL, FAM78B, FHL5, FSTL1, FUT8, GHR, GLIS3, HES4, HNRNPU, ITGA4, JADE1, KCNQ3, KLHL29, LGR4, LONRF1, LRRC17, MAP3K5, MED13L, NAALADL2, NES, PCDH9, PID1, PLCG2, PLPPR4, PRR5L, PTPN13, RASAL2, RCAN2, RRAS, SCN7A, SGMS1, SLC38A2, SLC7A2, SLIT3, SLN, SMARCA5, STXBP4, TIPARP, TRIM22

Column: NIHMS1835045-supplement-Supp_table_27_4.xlsx-PKP2_control-Gene
Genes (86): ABHD3, ACSM3, ADARB2, ANKS1A, ARL15, ATOSA, ATP10D, BCL6, BICC1, BMP2, CAMK4, CARMIL1, CCL4, CDK6, CEBPD, CHST7, CPM, CTDSPL, CTH, CTSZ, DENND3, DOK6, EGFR, ERC1, EVL, FBXO32, FHL5, FKBP5, FLT1, FOXN3, FOXO3, GHR, H1-10, HAPLN2, IRAK3, JADE1, KCNQ3, KLF15, KLF7, LAMB1, LAMB2, LRRC17, MAN1A1, MLLT3, MOB3B, MTSS1, NCKIPSD, NCOA3, NPAS3, P2RY14, PID1, PIK3CA, PLXDC2, PPM1H, PTGDR2, PTPN13, RAPGEF5, RASAL2, RCAN2, RGS7BP, RHOB, RNF115, SAMHD1, SCN7A, SGMS1, SIL1, SLC44A1, SPSB1, TENT4B, TFDP2, TIPARP, TMEM191B, TMEM50B, TMEM51, TMTC1, TMX4, TNFRSF21, TRIM22, TSC22D3, UBALD2, ZBTB16, ZFAND5, ZNF385D, ZNF703, ZNF704, ZRANB1
